Paper: PMC8269231
Gene lists read by software from the paper's tables and supplementary files (Rummagene). Names were converted to human gene symbols, whatever the organism studied; row order is not kept.

Column: msystems.00397-21-st001.xlsx-Nuclei_-_Proteins-Gene; msystems.00397-21-st001.xlsx-Nuclei_-_Diff_Analysis-Genes
Genes (2462): PSMD4, ILF2, SDC4, PSMC6, NUP58, MAP1B, RUNX1, NOP58, TFE3, USP5, RTN4, TFCP2, CEP170, HUWE1, GEMIN5, PEBP1, CRYBG1, METTL16, TNRC18, NUP54, ALDOA, RPS3, SCAF11, H2AZ2, COIL, NCAPG, RAD23B, PPP1R12A, RFC5, LONP1, MIDEAS, CENPV, TES, DDX42, POLR2G, SUZ12, RBBP4, SMARCA2, NOP14, CHTOP, SLC16A3, EIF3H, PRPF38A, C19orf47, SUMF2, HMGN2, TSR1, BCAS2, CBX1, VIRMA, ITGA5, H1-3, PSMB3, DLG1, SEC31A, RPL21, TAF15, FDFT1, SFPQ, SORBS3, EEF1B2, SMARCA5, TCF20, FOSL1, CREB1, TNPO1, CMPK1, MYO10, CSRP2, RPS10, SGCE, SRSF10, WDR82, RPS13, SART1, PTBP1, UTP3, STUB1, PHF5A, RIGI, PRPF31, WDR1, CKAP5, PSMB8, LRIF1, NAMPT, SDC1, RSL24D1, RSL1D1, MTA2, PPP1R18, AHNAK, RPA2, RPS2, RBM3, B2M, RBBP6, TBC1D2, BMP2K, CFL1, DDX1, TRIM14, C3orf38, ITPR2, RAP1B, NOL8, PGRMC2, ETV6, PSMB4, TSPO, SRRT, TERF2IP, ESYT2, RANBP2, NAT10, SP100, NSMCE2, ERP44, ENDOD1, KIF23, TBCB, RCC1, OAS2, TOP2B, ADRM1, CPNE3, SPARC, ZNF384, CD109, GTF3C5, SYNPO, IDH2, CDC40, KTN1, ATP6V0A2, WDR33, RPS11, ERCC3, RPL39, FKBP11, SUPT5H, RAB18, WDR3, LOXL2, S100A4, CTHRC1, ANKFY1, PCBP1, DHX9, LCN1, ARF3, SMTN, RAD21, AHCYL1, NUP188, HMGN3, DPYSL3, PRKACB, PPP2CA, XPO1, RDH11, EP400, DNM2, TCOF1, PARP14, TCP1, RAB3B, NUP153, PSMD13, CHRAC1, NEXN, LRP10, RPS27, PPP1CA, PLPP3, CTNND1, COPS4, RTCB, PGK1, UTP18, RHOC, CPNE1, SDCBP, EIF3F, QSOX2, HSPG2, ZCCHC8, PPFIBP1, UCHL1, DCAF13, MYO1C, PLIN3, NAA15, TRPM4, ARG1, SNW1, MYBBP1A, GNL2, FUS, RPL19, SREK1, PURA, CRYAB, PDLIM7, INTS10, BICD2, CNDP2, SMPD4, GANAB, POLR2B, RBM15B, GOPC, PWP2, NBR1, GGCT, BRPF1, NOL7, TAF9, CDCA2, HNRNPH2, BAZ1A, RAB14, VPS4A, MDH2, BOP1, TRIP4, LTF, MPRIP, THOC5, CTSB, MYL9, EIF3G, PSMB5, DDX24, PPP1R10, CPSF6, PSMD14, ZDHHC5, SMC6, SNU13, MAP7D1, NKRF, WDR74, DNAJB4, AP2A1, AHCTF1, WASHC5, XPOT, MAN1B1, NUP62, SEPTIN2, SEC61A1, CAPG, ERP29, RPP14, ERLIN1, ENO1, HLA-B, INTS2, TPM4, NUP93, DDX20, PDLIM1, TXNL1, TBK1, AFF4, ATIC, S100A6, CCDC86, F13A1, HNRNPH3, CFL2, CCDC50, IGF2BP1, RB1, KANK1, RBM27, GLT8D1, STXBP3, DDX5, ZNF638, COPB2, SNX1, ATG3, ARHGEF17, RBFOX2, FAF2, UBR4, MYO9B, CBX6, GABARAPL2, AFAP1, PSMD11, ARFGAP3, SYNPO2, BAG3, LMAN1, DTX3L, RAB35, SLC25A11, ARPC3, CS, TSG101, TIAL1, ALDH1L2, RPN2, SPART, SMARCE1, CSTB, CNP, UBQLN2, SNRPC, POLR2E, AP1G1, MTX2, CDK11A, ABLIM3, PSMB7, SLC25A13, AFG2A, KDM5A, ARF6, IMP4, RPL36AL, KPNA4, RCN2, SNAP29, EXOSC4, PAICS, EIF3L, ARFIP1, NUP37, KIF4A, ADAR, ENAH, CACYBP, EIF4G1, PPP6C, RBM34, TFAM, DOCK7, LRWD1, PRR11, GTF3C3, CELF1, SAMD1, GPX8, MXRA5, MRPS34, NOP16, ANXA4, PHB2, USP14, PDGFRB, USP7, RRBP1, LSM8, HMGA2, UBR5, TLN1, RPL35, RBBP7, BAG2, ARPC1B, UBL5, SENP3, PLEC, ARHGAP18, SET, CNN3, NCOR2, POLR1B, ZC3H11A, TPI1, HNRNPF, CBX3, UTP4, CPSF2, NVL, DNASE1L1, BCCIP, RANBP1, PTPN14, TAPBP, PGAM5, TPR, AKR1B1, NOLC1, AQR, TNS1, PIP, GNG12, TXN, CUL4B, FOXK1, VPS26A, PRDX2, BST1, OSTF1, LRP1, CCDC59, ATP1B3, RBM28, RARS1, FRG1, CMSS1, CCDC71L, RING1, UTP15, SPTBN1, CBR1, TGM3, CDCA5, GLS, NSD3, DEK, H3C15, PSMA6, CENPF, LEMD2, RPL6, ETFA, CCN1, KANSL3, NOP9, MFF, BRD8, ALYREF, SRBD1, JUND, EXOSC6, NKTR, MTREX, RBM6, GNA11, PDCD6, MTA1, EMSY, ACLY, FLOT1, WARS1, RPL9, MYO5A, HSPA9, SNX12, EIF4A3, ITGA2, MPHOSPH10, TRIP6, LGALS3, ZMYND11, UBE2M, NOP2, RGPD5, PKM, NHP2, TUFM, BRD1, CLIC1, MYO1D, SLC25A3, FAR1, RBM14, SAP18, ACO2, SRCAP, CPSF4, AATF, SF3A1, GRWD1, SMCHD1, AIFM2, NUMA1, RPL31, HNRNPCL1, VPS18, TUBB, ZNF22, RBM39, GTF2F1, HNRNPA1, LAMTOR1, HNRNPU, VPS35, CMAS, STRIP1, CTPS1, SGCB, S100A14, TOR1AIP1, GNL3, MED23, THOC7, SRP72, LUZP1, ACTA1, UBA1, FLNC, RBBP5, SPIN1, EHD3, INTS4, SRRM2, EXOSC8, UTRN, COTL1, MYO1E, DDX46, EEF1G, MMP14, XRCC5, DUSP11, TGM1, RFTN1, APOE, TXNDC5, LAMA4, GDI2, NFIC, LGALS8, ENY2, EHMT1, SNRPD3, PLEKHO2, SUB1, SQOR, NDUFA9, RAN, RBMS1, VTA1, CDK1, HYOU1, TARDBP, TAF5, DYNC1LI2, HIRA, VRK1, MACF1, RAB5A, SRP9, CNOT1, IQGAP1, RRM2, GTF2H1, HELLS, DYNLL1, WDR46, DTYMK, RPL29, ARPC4, FADS2, NUSAP1, CHMP2A, DNM1L, HTRA1, RPL32, ARHGEF1, ATP6V0C, ERCC2, CWC15, SQSTM1, RAB13, NFYC, MAD2L1, POLR2C, CDC5L, MGAT1, MAP1A, RER1, TUBB4B, MOGS, NOM1, APOBEC3B, PHF1, APRT, RANBP9, EIF5B, GSTM3, PRDX3, PRPF6, TAP2, AK1, EIF4E2, TOP1, PRDX1, LARP7, GTF2H2, URB2, BMI1, SDAD1, LMO7, PSMB6, ABCF3, MAN2A1, HSP90AA1, CIRBP, DLX2, FAM50A, HCFC1, PPIA, PEAK1, MKI67, H1-10, PSMD1, RBPMS, TERF2, POP1, PGRMC1, STAT3, GLUD1, SP110, EHMT2, TKT, HMGA1, ACTB, SUPT6H, POLR1G, INTS11, NMNAT1, HARS1, SAFB2, GFPT1, RPL37, RRP9, RMDN3, DPYSL2, MAP7D3, UGP2, SRSF2, LEO1, ANXA11, MDH1, POLR1D, FAM32A, OSBPL5, COL6A3, NUP98, INO80C, CYB5R1, NCKAP1, RAB3GAP2, ACTA2, SCAF1, KHSRP, CAPZA2, SRSF1, RPL18, CD59, PDCD10, RPS20, DHX38, PRR14, FAM120C, S100A10, HACD3, PPWD1, TF, BMS1, RBM25, RBM15, ARPC5, IFFO2, PLK1, EEF1A1, EEF1D, DSP, MBNL1, EFTUD2, EHD1, XRN2, MRPS27, PALM2AKAP2, TENT4B, RPL3, RPS4Y1, MTHFD1, SH3BGRL3, PPIH, CCDC9, NIBAN1, SMU1, HK1, ACTR6, YY1, CHMP3, SPOUT1, EXOSC5, FAT1, LYAR, GIGYF2, IDH1, RALY, EPB41L2, PCYT1A, EXOSC10, ACTR5, LAP3, RCOR1, RPS21, SPEN, CTSA, RPL17, EIF3B, ANPEP, U2AF2, LYN, CHD3, KAT7, UTP6, CTTN, DYNLT1, MAFG, RPS25, SLAIN2, ITPRID2, IPO5, PSMA3, DNAJB11, UBP1, SMARCD3, FARP1, SYNCRIP, SHROOM3, ATG9A, RFC3, LASP1, RBMS2, CAPZA1, MTX3, ARF4, SLC1A5, KIF2C, RECQL, ARMCX3, PXN, MAD1L1, FBL, PROCR, PARP12, TUBG1, IFIT3, FTSJ3, AP2B1, EIF4H, RAB5B, SH3BP4, PTPN23, RBMX, INTS6, PSME1, SRP68, GPNMB, H2AC21, TRIM26, CAD, METAP1, MED1, RAB7A, HMGN4, EXT1, DROSHA, GORAB, CARD19, TMEM43, SLC38A2, SAFB, KPNA3, TEX10, SRSF5, BUB3, THOC1, NFRKB, TM9SF1, CAPN1, TRRAP, EIF2S2, SMC3, CWC27, MXRA8, SPTAN1, KANK2, ZMYM4, CENPI, ANAPC7, LMNB1, DPP4, STK10, CNOT12, TMEM263, STAT6, CRNKL1, CACNA2D1, SYNC, SART3, HNRNPC, INTS3, PRMT1, CHLSN, DDX50, NOL11, FAP, DDX39B, GSDMA, BAZ1B, TMEM209, CUL4A, CALCOCO2, RFLNB, LNPEP, TMEM109, MBD1, CAPRIN1, TPRN, NRF1, AEBP1, ACO1, COL7A1, CASK, TEAD1, ETFB, SMC5, MAP1LC3B, USP39, INTS7, CDCA8, PAK1IP1, ACTR1A, AHSA1, LIMA1, C11orf98, CHCHD3, ARHGAP1, RPL35A, NCBP1, LSM12, PIN1, TWF1, RPL34, VARS1, GNAI1, POP5, RRP7A, PURB, PRCC, RSF1, SSBP1, TMOD2, ACIN1, PRDX5, MSN, TMOD3, INTS5, RPL12, HMGB1, TXLNA, SF3B6, MDN1, PHF2, MYDGF, PARP4, GLB1, FGB, DNAJA2, POP7, CDC37, KIF18B, RPS6, PPIE, SP1, LGALS9, KNOP1, ACTN4, GBF1, PDCD6IP, DHX37, NUP107, OAS3, HSPA2, YEATS2, FLII, RPS29, KIF2A, KEAP1, GATAD2A, CDSN, FILIP1L, APOBEC3F, NSUN5, HNRNPA3, GIPC1, NPM1, TCIRG1, WDR70, IMPDH2, RAE1, RPL7L1, PSMB1, ABCF2, SYNE1, RPS14, MTA3, SEC23A, RPLP2, TPM1, RNH1, THOC6, MPG, SUPT20H, ERH, YWHAZ, MTDH, GSTP1, EIF2S3, TGFB1I1, PRRX1, AURKB, SEL1L, UTP11, RPL7, CAT, CHPF2, HOOK3, RECK, MMS19, AP1B1, FUBP1, MRPS23, KRT9, CDYL2, RPL36, CALR, STT3B, YBX3, TOM1, LARS1, NXF1, SON, POLR2A, MBOAT7, PSMB9, PRPF3, DDX27, MYOF, BACC1, SNRPB, FLG2, ITGB1, RRP1B, SSB, STAT1, SMARCC2, AHDC1, RBM19, LRRC47, CCAR2, SCYL1, TBL2, ANXA5, GALNT2, EIF4A1, MBD2, EMG1, MACROH2A1, ZEB2, TOP2A, YWHAH, DAB2, SMARCD2, RAB31, RHOG, HNRNPDL, PABPC1, CMTM6, MYH9, GLG1, CTSK, DIAPH1, IARS1, NR2C2, ZYX, SRP14, DHX35, HNRNPK, RPL37A, EIF3K, COPG1, TMCO1, ASCC1, DYNC1LI1, GART, FUBP3, RPL28, ACTR3, PPP1R8, SRPK2, HSD17B4, PRKAR1A, PRDX6, PRKACA, RPL18A, DNTTIP2, SENP1, CRTAP, ARFGAP2, MPHOSPH6, SHCBP1, MATR3, PHIP, PPP2R1A, ZC3H4, CEBPB, LRRC59, INF2, OGDH, SF3B3, GPI, MBD3, SUGT1, NOP10, THRAP3, GTF3C2, NSDHL, RNF169, AMOTL2, SUPT16H, EIF3M, RPL27A, SPECC1L, PHC2, CLPTM1, NRBP1, SUN1, CD47, PRPF40A, RFC2, VCL, UBA6, EPRS1, RTRAF, MAPRE1, SMARCB1, PPM1G, PHLDB1, KARS1, FMR1, C1QBP, GBE1, HNRNPUL2, BAZ2A, EIF2AK2, RFC4, NAPA, UTP14A, TRA2A, ACACA, NACA, HSPD1, RBM7, RRP15, YBX1, PAWR, COL5A1, EGFR, NUDC, ATP6V1C1, EPC2, FKBP4, HEATR1, QKI, SMARCD1, CDC16, SNTB1, THY1, DSG1, HSPA4, PRDX4, TUBA1A, CCAR1, CD44, SH3GLB1, FLNB, SLX9, EIF4G2, BRD4, NAP1L4, H4C1, PSMA4, PA2G4, LAS1L, TAF6, BCL7C, MYEF2, ATP6V1E1, CCT7, PDS5A, ZBTB2, MAP4, SURF4, PINX1, SRP54, EIF2S1, URB1, GNAS, EBNA1BP2, C5orf24, SIPA1L1, RPS3A, APOB, ITPR3, TASOR, PLPP1, HRNR, MED16, HADHB, CAPZB, CSPG4, GAR1, ADSS2, DECR2, SRRM1, RCN1, MX2, SEH1L, ATP5F1A, COMT, MME, CBX8, FAM3C, FOSL2, NQO1, RCL1, DMAP1, ZNF592, ESS2, GJC1, TSPYL1, COL12A1, ISY1, PDCD11, NKAP, PRKAG1, NSMCE3, SRSF9, FAM120A, CAPNS1, KRT7, FKBP9, HPX, EDC4, SCARB2, RPA3, HAL, AP3B1, MAP2K2, SHMT2, PCNP, MYD88, EIF3D, LZTS2, PICALM, CBX5, H2AC25, IKBIP, WDR36, DDX47, NAGK, PRSS23, NSD2, KAT14, ANXA1, SEPTIN7, DNAJC8, SF3A3, IFIT1, S100A11, DDX10, ESF1, NT5E, IWS1, DHX15, CHST14, H3-3A, MICAL1, DDX3Y, COL8A1, TMX3, G3BP2, PSME2, ILF3, FYTTD1, CSTF2T, ANXA7, TFAP2A, EMD, F5, COL6A2, LMNB2, CWC22, VAPA, NNT, MAP2K3, SAMM50, S100A9, VASP, DDRGK1, RBM45, SARNP, JUNB, CD2BP2, SP140L, ANKRD13A, SF3B2, LMF2, EFHD2, ATP6V1A, ATP6V0A1, GPATCH1, CTNNA1, SLC25A6, BGN, C1orf35, LSM6, APOL2, ZBTB38, TPT1, NR2F2, NSF, RANGAP1, DYNC1I2, TCF12, CABIN1, PRC1, PHRF1, LIG3, RBM17, ATP6V1H, RPL4, SNRPA, LDHB, ARL6IP4, RCN3, PSMB2, HNRNPA0, DDR2, MOXD1, DDX6, PHB1, CTR9, BICRA, RPL8, FXR2, INTS12, TPM2, PAXBP1, GNB1, LSM14B, IMMT, TOM1L2, NCEH1, ATP2A2, ATP6AP1, BRIX1, THAP11, SRPK1, DLST, H2AX, SF3A2, XRCC1, ISG15, PSMC4, RPA1, STT3A, CETN2, RRAS2, KDM1A, UBAP2L, YES1, RPL11, MARCKS, PLOD1, RPL14, DHX29, B4GALT1, WBP11, RAD50, NES, TRIOBP, FCF1, CSE1L, CHMP5, RFX1, NUMB, YTHDF3, RPS23, CSNK1A1, NIFK, KIF5B, HSD17B12, SMARCC1, NOP53, CSTF2, MTHFD1L, CDC27, LOX, OSBPL3, NUP155, FASN, DNMT1, RPL26, SNRPA1, YKT6, MRE11, H1-0, PDIA3, H2AC18, SPTY2D1, ZCCHC9, NOL6, TJP1, TRMT1L, G6PD, ZNF687, GPRC5A, PNPLA6, SEPTIN11, SNX3, CCDC124, HNRNPM, SERPINE2, TARS1, ELAVL1, EED, SAP130, VDAC1, SMC4, PPIL3, LMOD1, DAZAP1, THBS1, PSMD8, SERPINA1, NID2, PARVA, MYADM, ASS1, ASCC3, COL1A2, RAB6A, ZNF185, CHMP1B, RNPS1, RPS7, PFN2, CAVIN1, CCT3, PSMD5, IGF2BP2, DAXX, MFAP1, SYMPK, FAM111A, GOLGA3, FRMD4A, RBMX2, TASOR2, PRKAR2A, NME2, SF3B4, RPS19BP1, LRRFIP2, MED4, ACSL3, TSPYL5, SNX17, SEC11A, EHD2, ZC3H7B, SLC25A10, PNO1, UCHL5, ATP5PO, JUP, TPP1, STOM, CAVIN3, KIRREL1, SMN1, KIF22, PSMD6, WDR55, ARID5B, DUX4, AKAP8L, CENPT, HNRNPL, EXOSC7, DDX49, HGS, PTBP3, RBM4, DKC1, RPL10, BANF1, SEPTIN9, CSTF1, HDAC1, RPS5, SGO2, DDX31, GAPDH, SMARCA1, RHEB, PRPF4, RPS27L, RPL22L1, PSMC2, PAFAH1B3, POP4, MAGED2, ZMYND8, ZNF281, TAGLN2, ESYT1, STAT2, SERPINB12, DCN, POLDIP3, CORO1B, TRIM28, MCM3AP, CLINT1, PHC3, RALA, FKBP8, CTBP1, GTF2H3, RPS12, REXO4, ANXA2, SUV39H1, GNAI2, PSMA7, SMNDC1, CHAMP1, TOR4A, RAB32, EIF5A, XPC, H1-1, RPS4X, HM13, HSPH1, HSPB8, PBRM1, CCNK, SERPINB3, OPCML, HNRNPLL, GABARAP, DAPK3, NAP1L1, CTCF, CAV2, BST2, LARP4B, ARL6IP6, BZW1, RMP64, RSU1, PFKL, TUBB3, FBLN2, DDX56, L3MBTL3, CCDC47, RPS26, QARS1, DDX23, CCT6A, SNRNP40, FSCN1, SUGP2, ZNF512, SPCS3, CALM3, NSMCE4A, OAS1, YWHAE, FBXO28, RBM5, COL3A1, TNS3, NOMO2, ABCF1, HSD17B11, JUN, EXOSC1, RBM22, ADH5, PAPSS2, SAR1A, GTPBP4, TJP2, POLR1F, RPL24, LAMTOR3, ACTN1, NUP214, TMED10, SYF2, UBN1, PPAN, CCT5, ZC3H7A, KPNA1, ASCC2, ARID2, TFIP11, KRI1, ECHS1, DHX16, RRAGA, RPL38, HELZ2, RPS8, PHGDH, NRP1, NBN, HNRNPH1, PRPS1, LMAN2, RPS28, SEC13, SLU7, LAMB1, LARP4, ELOVL1, PRRC2C, GLIPR2, NEK7, RAB10, XAB2, CAP1, AGO2, SP3, AP3M1, NCBP2, NCOA6, TBCD, HADHA, EHD4, CDYL, PPHLN1, GATAD1, SCD, CAV1, CDC42, AP1M1, SRPRA, DCD, GSPT1, AFDN, UBXN6, PES1, ZBTB7A, PABPC4, PLS3, SH3GL1, INTS8, A2M, BPTF, TRIP12, RAC1, SLTM, NUP50, TSLIG3A, SDC2, DCTN1, INCENP, GCN1, RPL23, CDH11, KMT2A, ZC3HC1, CSNK1D, KHDRBS1, PAF1, STAG1, PCM1, HP1BP3, OASL, PSMD3, NUFIP2, HSD17B10, PDIA5, PRPF8, CIZ1, PPIL1, UHRF1, INTS1, PLOD3, MAFF, DCTN4, FKBP10, SSR4, SSR3, GLYR1, RAB8A, P4HB, PDIA4, ABCD3, TUBB2A, TGM2, UFL1, PCNA, LBR, GOLGA2, ARL8B, PPIG, NEMP1, CAVIN2, COL15A1, DPF2, HTATSF1, MAGI1, UBE2I, A2ML1, BUD31, SKP1, SOAT1, CHAF1B, MARS1, ARL1, DDOST, RPL27, FN1, SMC1A, PCBP2, SRSF3, IGF2R, AXL, SNTB2, COPB1, PPP1R7, SERBP1, EXOSC3, PGAM1, TNPO3, DHX30, IPO9, ARID1B, H1-2, PCDHGB5, PSMC5, MVP, SEMA7A, ALG1, YEATS4, MPO, ALDH18A1, SEC22B, P4HA2, CSTA, GPX1, PALLD, ATP6V0D1, SUMO1, DHX8, NEU1, SCO2, INTS9, SMC2, HCFC2, PRKCSH, NONO, PHF3, FLOT2, ST13, ASH2L, NOC4L, MYO1B, RPL13, CHMP1A, MX1, NSUN2, BTF3, EEF2, RAB34, ZC3H14, DNTTIP1, HNRNPD, SEC16A, CUL1, RPL22, ALDH2, PML, CCPG1, RFC1, SNX8, YWHAQ, RBM26, NPEPPS, ENG, C18orf21, RPL5, ACAT1, TIMP3, ATRX, ATP6V1B2, ZC3HAV1, MNAT1, UBTF, USP10, EIF4E, STAG2, RBM4B, SF1, RPL15, PCK2, RIOX1, STOML2, PI4KA, PLRG1, SURF6, FAM114A1, PUM1, TPX2, MAGED1, RO60, STK25, RPS15A, HSP90B1, NCBP3, NUP88, SLC7A5, INA, PDS5B, RPSA, CEBPZ, SRP19, DNAJC16, SERPINH1, IPO4, FGF2, ZNF207, DNAJC11, HSPB1, NCSTN, RRAS, MYO18A, JCAD, BRD7, ANP32B, MRPS22, CCDC12, NIPBL, EMILIN1, TFRC, MDC1, RGS19, IFIT2, TPRG1L, ALB, KDM5B, SNRPF, CHERP, DECR1, CCT4, NGDN, UGGT1, TRIM27, COL1A1, PLXNB2, DDX51, MAP4K4, PTDSS1, EWSR1, ARHGEF40, ANXA6, IGF2BP3, FNBP4, PDHB, WDR18, PNN, YWHAG, CHMP4B, SCRIB, ZEB1, SNRPD2, PSMC3, RBMXL1, MEAF6, SUMO2, RPP25L, PARN, LAMC1, PQBP1, NUP43, MAGT1, CALD1, NSA2, ILK, LEMD3, LGALS1, CALCOCO1, NDUFS3, IFITM1, SDF4, ORC2, CNN1, RASSF8, CALHM5, RAB1B, ISG20L2, FERMT2, PLAA, PLOD2, ZNF106, RPL30, DRG1, TECR, AKAP8, H2BC12L, MLF2, NARS1, SNRNP200, ANLN, KIDINS220, CHD4, BUD13, RIC8A, CLCN7, NOC2L, CDK17, RIOX2, AARS1, MED12, RPS16, CANX, API5, LMNA, ZNF24, DDX52, CAAP1, SNRPD1, RPRD2, DBN1, KLC1, CACTIN, AZGP1, OAT, POLR1C, FLG, CDC73, EPG5, RAVER1, SND1, BCLAF1, RPL23A, MICOS13, GATAD2B, NUP42, WDR12, MEN1, MRPL44, SNRPG, THOC2, MOV10, MED14, BYSL, BRD9, BRD3, UTP25, MRTO4, KDM1B, TAGLN, EZR, RRS1, LRCH3, MYLK, G3BP1, HMG20A, AIMP2, EFR3A, WDR75, NEK9, TWF2, SRPRB, NOL10, YJU2B, DDX21, AP2M1, DIMT1, TMED9, RRP12, DLG5, RPS24, DDX54, TALDO1, CENPB, SRPX, ATP5MF, ADD1, KRR1, HMGN1, NCLN, AFG2B, KIF20B, STRAP, ATAD3B, SPATS2L, POGZ, NUP205, SEC24D, SENP7, PBDC1, MOB1B, MORF4L2, HNRNPA2B1, ZC3H18, FLNA, FHL2, PFKP, DDX3X, AHNAK2, TAX1BP1, PPIB, OGT, SNRNP70, FRMD6, RNPC3, FSAF1, CTDSPL2, MORF4L1, H1-5, SLC25A5, SRSF11, ACADVL, ARHGEF2, ZNF532, RAB43, TAP1, RUVBL2, MYL12B, MYO6, NIP7, SYNM, PSPC1, WDR5, DDX18, SERPINE1, RPF1, WTAP, RRP36, NOL9, ZCRB1, SNX9, STX12, SEC24C, PSMD12, POLE3, IFI16, ACOT9, HSPA8, CYBRD1, DST, DNAJA1, HSPA5, SRSF6, CTSD, NOP56, TUBA4A, PDIA6, SLC25A1, DNAJC10, TBL1XR1, ATP2B1, SRSF7, MCM7, HERC4, ZNF148, RPS15, SIN3A, ATAD2, H2BC26, CKAP2, NPTN, ATL3, MCM4, HLA-A, MCM2, YTHDC1, RBM42, COL4A2, RPP40, ARCN1, GPATCH4, WASF2, SMARCA4, RAP2B, PRKRA, PHLDB2, IK, FIP1L1, CCDC137, MCM3, ERC1, TCERG1, NUP133, CNPY2, P3H4, WDR43, RPL36A, PDXDC1, STMN1, CAMK2G, NIBAN2, LSM2, EPHA2, SHFL, XPR1, LAMP1, BSG, DHX33, LARP1, RAI1, CHD1, RREB1, CDK9, CYFIP1, HNRNPR, SIN3B, KHDRBS3, PXDN, DNAJB7, SVIL, EIF6, FOXK2, AKAP17A, SIPA1L3, ATP1A1, ABCE1, YLPM1, UQCRC2, MAT2A, RRP1, PWP1, HDLBP, EIF3I, P3H3, NCOA4, RIF1, MFGE8, ATAD3A, TP53BP1, MGST3, AP2A2, RPRD1B, CASP14, EMILIN2, CASP1, WIZ, NSFL1C, TMEM214, PSMA1, CEBPG, RPL7A, MECP2, MICAL2, P4HA1, VPS72, DSC1, ADD3, RNF213, LRRC8A, VIM, WDR26, TOX4, CPSF3, GSTK1, HSP90AB1, ABHD12, ZNF326, GRSF1, FHOD1, ATP6V1G1, RPP38, AHCY, PARP1, CSTF3, ACTR2, FAU, SSRP1, HYCC1, LPXN, RAB11B, FMNL3, SRGAP2, RAB2A, DCTN2, SAMHD1, TTLL12, GJA1, BANP, RAB5C, GRB2, SUN2, TNIP1, SRM, RAI14, CTBP2, KDM2A, NSMCE1, TNC, SKIC8, TGFBI, ACBD3, RTF1, EEF1E1, DYNC1H1, POLR1E, STAU2, ATP13A1, NUP35, SLC25A18, CALU, MAPK1, GNL3L, DPM1, CBFB, PUF60, DDX39A, B3GAT3, FXR1, EIF2A, HBA1, ZNF280C, YWHAB, PARD3, CLASP1, NUCLEOLIN, CSNK2A2, ARPC2, SNRPE, OPTN, POM121C, NOC3L, RPS9, U2SURP, BASP1, U2AF1, ETHE1, RBM12B, TBC1D15, RPS19, TAF4, TBP, NUDT21, H3-7, ZNF644, ATP6V1D, DCUN1D3, TPM3, COLGALT1, VDAC3, CENPU, ZMYM2, RALB, MGLL, STEEP1, ELOA, PRPF19, TRIM32, KPNA2, TXNRD1, RBM10, LAMTOR2, PSMA2, TUBB6, RACK1, ZBTB20, DDB1, MCM5, NDC1, SPCS2, KRT1, TMEM237, IMP3, CNN2, SCAF4, ETF1, RPLP0, DHCR7, EIF1AX, ADNP, ZFR, UNC45A, COL6A1, AP3S1, CCT8, P3H1, RP2, IQGAP3, SNAP23, AKAP12, USP36, CHD2, LACTB, BRD2, TBL3, CCDC9B, NEFM, GARS1, USO1, LRPPRC, DNAJC9, PUM3, PSMD2, UPF1, PSMC1, SFSWAP, SYNE3, MYH10, MAK16, KPNB1, ARHGAP21, EIF3C, AP3D1, HNRNPAB, VCP, PFN1, ARPC1A, GNAI3, DNAJB6, ARID1A, NCAPD2, PODXL, VAMP7, RPF2, ERBIN, CPSF1, PPP1R12C, CPSF7, VAT1, DDX17, TRIM25, MPHOSPH8, CDH2, RBM8A, TLN2, BROX, UTP20, PRKCI, PSME3, RPS18, DNAJC13, CYB5R3, RACGAP1, HDAC2, SGPL1, NF2, COL5A2, ASPH, ACTL6A, CAPN2, MYL6, APPL2, PTK7, NID1, ZNF346, MT-CO2, TMEM33, H1-4, DHCR24, EIF3A, AGK, PABPN1, CORO2B, KCTD10, RPN1, NHERF2, IST1, DIDO1, BAG6, PHF14, ABT1, ERLIN2, PPP1R9B, CKAP4, CRABP2, STIM1, CGAS, LACC1, DAP3, PELP1, UGDH, MED24, CORO1C, RNF2, HSPA1B, ZNF512B, NEDD4, CDC20, CEP131, COL18A1, OSBPL8, NUP160, CTNNBL1, HNRNPUL1, BLMH, RRP8, PAFAH1B1, SLC12A4, ATP5F1B, ARPC5L, CHAF1A, SF3B1, RPL10A, POLR1A, STAU1, TTF1, USP9X, MACROH2A2, MTCH2, CENPC, DARS1, CLIC4, UACA, SNX6, ATXN2L, KPRP, GOLIM4, COPZ1, MED17, NXN, HLA-C, COPE, CDK7, NUP85, RPL13A, SSR1, ZMYM3, PRRC2B, SCP2, HDGFL2, HIP1, GTF3C4, VDAC2, MCM6, ARMC9, GSTO1, ACTG1, GTF3C1, NFIX, PSMA5, SNRPB2, GOLGA7, IPO7, HMGXB4, DNAJA3, SRFBP1, SACM1L, CDC23, CTNNB1, PRRC2A, CSNK2A1, ARHGDIA, NCOR1, SEC23IP, PAFAH1B2, COPA, CUX1, GLE1, CLTC, CD63, SCFD1, ZBTB4, SPECC1, HMOX1, EXOSC2, MED15, DDX41, NCOA5, WDR76, PSMD7, RPL26L1, UAP1L1, KPNA6, XYLT1, SGCD, RAB1A, GSN, CAMK2D, CUL3, EIF3E, KIFC1, TUBA1C, NTPCR, MAU2, FTL, RPP30, RPS27A, DBNL, PKP1, VPS16, PRKDC, LSM4, PDHA1, PIP5K1A, TMPO, RAB21, THOC3, BEND3, CFAP20, PCID2, CDKN2AIP, APMAP, TBX3, PDLIM5, KIF20A, GTF2H4, LYZ, CYTH2, AAAS, PRP4K, TMEM201, ACSL4, CSDE1, MRPS9, AGRN, TPD52L2, ERGIC1, NDUFS1, EXOSC9, ARFGAP1, MGAT2, POLR2H, NRM, CCT2, OXSR1, PPP1CB, TRAM1, LDHA, TRA2B, POR, SLC3A2, RUVBL1, CDCA7L, PSIP1, NLE1, GTF2I, XRCC6, CKAP2L, CAND1, LIN7C, FTH1, GPC1, ATP2B4, ZNF800, RPS17, AP2S1, LLPH
